Gene lists read by software from the paper's tables and supplementary files (Rummagene). Names were converted to human gene symbols, whatever the organism studied; row order is not kept.

Genes (6): CYP1A2, CYP2B6, CYP2C9, CYP2D6, CYP2E1, CYP3A4
Column: v1.xml-TABLE_3-CYP_activity

Paper: PMC13724575
